Gene lists read by software from the paper's tables and supplementary files (Rummagene). Names were converted to human gene symbols, whatever the organism studied; row order is not kept.

Genes (8): SRC, STAT3, AR, EGFR, HSP90AA1, ESR1, MAPK14, CASP3
Column: fphar-13-1015693.nxml--Target
Caption: **Table 2**  Molecular interactions between the core targets and DHTARSRCMAPK14CASP3EGFRSTAT3ESR1HSP90AA1

Paper: PMC9533194
